Paper: PMC7487606
Source: Rummagene, which extracts columns of genes from supplementary tables. Genes are given as human symbols even where the study used another organism, and not in the table's order.

Column: 13059_2020_2139_MOESM9_ESM.xlsx-TableS13_chromVAR_motif_results-Unnamed_7; 13059_2020_2139_MOESM9_ESM.xlsx-TableS13_chromVAR_motif_results-Unnamed_14; 13059_2020_2139_MOESM9_ESM.xlsx-TableS13_chromVAR_motif_results-Unnamed_21; 13059_2020_2139_MOESM9_ESM.xlsx-TableS13_chromVAR_motif_results-Unnamed_28
Caption: that COCOA has superior ability to mitigate noise (Supplemental information, Additional file 2: Fig. S**9**)  Additional file 9: Table S13.. COCOA and chromVAR results for breast cancer ATAC-seq data using chromVAR motif database
Genes (793): FOXN3, SIM1, TFCP2L1, MYBL1, ARID5B, MAFB, RREB1, LMO2, FOXJ1, LMX1A, NR2C2, ZIC1, NEUROD6, ATF2, PAX3, HOXB8, SMAD1, NR3C1, CEBPE, NPAS3, DMRTA2, MITF, TLX2, TAL2, MAFK, CPEB1, FOSL2, FOXF1, STAT5B, NHLH1, YBX1, SP7, ARNT2, USF1, IRF3, DMRT2, ESR1, RAX2, TFCP2, NFATC3, OVOL1, ETV7, IRF5, HOXD13, HOXB2, SPIC, BATF3, NR1D2, KLF5, POU3F1, MYOD1, ATF3, ZFHX3, HBP1, TEF, GMEB2, SIX3, ETS2, ZIC3, LHX2, PRDM1, HOXA3, GATA6, ETV1, PROP1, NFKB1, IRF4, ATF1, ATF7, RORB, HOXC10, DLX6, SCRT1, TAL1, NR4A1, CRX, PTF1A, IKZF1, HDX, FOXB1, ISX, ZNF76, THRB, HIF1A, ZBED1, CREB3L4, RELB, POU2F1, NR3C2, LEF1, NFIB, IKZF4, TCF3, FOXD4L3, NOBOX, TERF2, ZBTB1, E2F8, NR2E1, PRDM4, SMAD5, TFAP4, DUXA, SRY, TCF7, FOXO4, IRX2, MLX, RUNX3, AHR, NR2F1, NEUROD4, HOXB4, FOXE3, HOXD10, PAX1, HES7, HMX3, DLX5, HMBOX1, MYCN, NRF1, THAP1, LBX2, GLIS1, MYRF, FOXP4, DLX1, IRX5, KLF1, HOXA1, NFIL3, HOXD12, ZKSCAN1, FOXJ2, MIXL1, MEF2A, FOXD2, POU4F2, SHOX2, JUNB, NFIX, NPAS1, POU2F2, EVX2, RUNX1, BMAL2, SOX2, MYF5, ZFY, DBP, SP9, KLF11, NR1D1, MEF2B, PHOX2B, SRF, HOXC13, KLF15, SOX17, TLX3, SOX8, SREBF2, PBX3, ELF3, PBX4, CEBPD, BHLHE22, HOXD1, HOXB9, PPARD, MYF6, PURA, MEIS2, MAFG, RARA, SP4, CBFB, EP300, PATZ1, ATOH1, PPARG, HSFY2, VENTX, NR5A2, SPDEF, ZBTB14, FOXM1, NR1H4, KLF13, PAX9, ETS1, HINFP, FOXL1, EVX1, OLIG3, KLF12, CREB3L2, BBX, SCX, NR6A1, SOX7, LHX1, YY1, HOXC8, NEUROD1, RBPJ, DUX4, HOMEZ, MYPOP, ALX1, SOX6, HOXC9, FOXI2, SPZ1, ELF5, ASCL2, MEIS3, CDX4, ATF6B, NFYC, MLXIP, SNAI1, STAT5A, RXRA, ZIC5, BCL11A, SOX15, MESP2, ZNF281, ONECUT3, TWIST1, TWIST2, SOX18, GLI1, TGIF2, ZNF589, ATOH7, SIX1, POU3F4, ELK3, OSR1, HLTF, PAX8, ZNF410, HOXB1, BATF, CEBPB, VDR, FOXD4L4, ZNF75D, DNMT1, VAX1, ARID3A, HOXD4, ZNF282, NFATC2, FOXA1, KLF10, MAF, FLI1, HOXA9, ZNF524, BHLHE40, EMX2, ZNF713, SIX6, ZNF333, RORC, NEUROG2, CREB3L3, SOX4, RFX3, PKNOX1, GSC2, IRX4, FOXP2, GATA1, ZNF219, ZBTB12, GLI3, SIX5, ZSCAN16, DMRTC2, FEZF1, GBX2, HOXA4, HSF1, PAX6, KMT2A, LHX4, BRCA1, GCM2, FOXE1, ZNF652, PROX1, TFAP2C, TFEC, NR1H2, ARID5A, IRF7, PRDM16, TBX1, ID1, RFX5, E2F2, RUNX2, HIVEP3, HMX2, RFX7, HSF2, TP73, POU6F2, TFAP2D, YY2, E2F5, TBPL2, OTX1, EGR4, HOXA7, EOMES, ZBTB49, THAP12, ELK1, SOX1, HOXC12, VSX2, GLIS3, TGIF1, STAT1, FOXO3, NR2E3, PITX1, LHX5, HMGA1, MAFA, KLF3, EBF1, TCF21, CENPB, VSX1, HIVEP2, E4F1, E2F3, NOTO, HOXB13, HAND2, HES2, ONECUT2, MAX, NFATC1, KLF14, TFDP3, NR1I3, KLF2, MEF2C, HSFY1, MNX1, E2F6, POU4F1, CDX1, TOPORS, ZNF32, ETV2, GSX2, ZBTB7C, JDP2, TGIF2LX, SCRT2, ARX, ERG, FOXF2, FOXN2, DMRT3, EGR3, RFX2, KLF9, FOXP3, RHOXF1, FOXA3, ETV5, STAT2, HOXD9, VTN, IRX6, PAX2, ALX4, SREBF1, ETV4, BARHL1, FOXP1, ZNF75A, FOXS1, PAX4, ZNF202, HNF4A, POU3F2, LHX8, NFYB, LHX6, HESX1, NAIF1, NFKB2, E2F1, CREB5, ATF4, NR1I2, NR2F2, CEBPG, TFDP2, HIC1, GABPA, MAZ, RXRG, SHOX, KLF4, ZBTB3, FOS, GATA3, WT1, NR4A3, ZBTB42, TFAP2B, TBR1, NR2F6, PRRX1, UBP1, INSM1, ZHX1, BACH1, FOXD4, MECOM, NFIA, SP8, HMGA2, EHF, SIX4, ZBTB4, HEY1, TBX2, HES1, TEAD1, HES4, HEY2, AIRE, FOXD4L1, DDIT3, HOXA5, NEUROD2, GRHL1, ALX3, FOXK2, HNF4G, REST, SMAD2, ZBTB7B, STAT6, TCF7L2, ZNF354C, NFE2L3, CREB1, SNAI2, HOXA6, POU1F1, HOXA2, RFX6, AHRR, ZFP42, TCFL5, THRA, LMX1B, PITX2, ENO1, ERF, MEOX2, CIC, LCOR, HOXA13, KLF6, TBP, CREM, EGR2, PHOX2A, AP5Z1, SP5, KDM2B, RXRB, TBX18, SOX13, TET1, MZF1, HOXB6, NFE2L1, ZFX, SMAD4, FOSL1, HSF4, BARX2, PBX1, TFE3, CDC5L, MECP2, EN1, NHLH2, ONECUT1, POU2F3, HIC2, MSX1, ZNF148, JUN, SOX10, NR5A1, ZKSCAN4, HOXC11, GATA5, TBX4, PKNOX2, TBX3, FEZF2, ZKSCAN3, BARHL2, PRRX2, FOXJ3, ASCL1, DLX2, DRGX, LIN54, RELA, ZNF740, TBX15, HOXB5, LHX9, NPAS4, NR4A2, TBXT, ZNF143, TFDP1, BHLHE41, FOXC2, GBX1, SMARCC2, HES5, SPI1, HMX1, SMAD3, SP6, ZFHX2, POU4F3, NPAS2, SP3, IRX1, ZSCAN10, IRF6, CDX2, IRF9, RFX1, MESP1, SOX30, STAT3, HMG20B, GSX1, ARID3C, FUBP1, TBX21, E2F7, SP2, FOXA2, ZNF691, ZBTB47, TFAP2A, EMX1, DMRT1, CUX2, SOHLH2, DLX3, FOXD3, ZNF423, ZSCAN26, CEBPA, ID2, ARNT, ZNF784, ISL1, TP53, NEUROG1, JUND, MSX2, FOXB2, TFAP2E, LYL1, TFEB, HOXB7, NR1H3, NFE2L2, OLIG1, HLX, FOXD4L5, SOX12, OTX2, TCF7L1, MYB, ZNF384, BHLHA15, GATA4, NKX1-2, FOXQ1, NANOG, TEAD3, GATA2, SIM2, NR0B1, RFX4, FOXK1, ID3, GCM1, SOX9, MGA, MYBL2, SMAD9, MBD2, ZBTB6, PITX3, TBX10, ZNF683, BPTF, FEV, MAFF, ZBTB7A, KLF8, NFIC, LHX3, OSR2, ETV6, VAX2, PAX5, ZNF350, FOXH1, TBX19, HAND1, HNF1B, SP1, GSC, ESRRG, RARG, HIVEP1, SOX3, KLF16, MYOG, POU5F1B, ZNF232, NANOGP8, DBX2, CTCFL, FOXO1, RARB, HOXD3, AR, ESR2, EPAS1, MNT, MTF1, IRF8, FOXC1, MEIS1, NFYA, ESX1, DPRX, ESRRB, NRL, NFATC4, CUX1, EN2, GLIS2, SMARCC1, FOSB, ZEB1, MXI1, SOX21, HOXC6, ZIC2, MYCL, BHLHE23, SPIB, ESRRA, POU6F1, ZIC4, ZNF274, HHEX, STAT4, RFX8, CREB3L1, CTCF, TBX20, TBX22, CEBPZ, ELF2, GFI1, PLAG1, UNCX, USF2, IRX3, CREB3, HOXC5, SOX5, LBX1, HOXD11, BCL6, PGR, FOXD1, TCF4, PLAGL1, ATOH8, PDX1, POU3F3, RAX, DMBX1, HOXB3, ETV3, ZNF263, SIX2, FERD3L, SOX11, ATF5, RORA, E2F4, PPARA, TCF12, IRF1, HOXA11, NR2C1, ZBTB18, TCF23, ATF6, EGR1, BCL6B, MYC, DLX4, GLI2, ID4, HEYL, MLXIPL, ARID3B, PAX7, TBX5, ELK4, BACH2, BARX1, PBX2, CXXC1, TEAD4, OLIG2, ZSCAN4, FOXD4L6, MSC, KLF7, FOXO6, IRF2, TCF15, MEOX1, ELF1, REL, SOX14, HOXD8, ISL2, ZNF35, ARID2, YBX2, OTP, FOXI1, YBX3, FOXG1, BSX, POU5F1, ZBTB33, SNAI3, ELF4, BCL11B, NEUROG3, CLOCK, NFE2, TLX1, GFI1B, MEF2D, TGIF2LY, HNF1A, GMEB1, BMAL1, FIGLA, TP63, HLF, XBP1, FOXL2, NFAT5
